Source: Rummagene, which extracts columns of genes from supplementary tables. Genes are given as human symbols even where the study used another organism, and not in the table's order.

Genes (7): STAT6, CD33, CD14, CD8A, CCL23, CCL3, SLAMF7
Column: iovs-67-12-63_s001.docx-2-Gene

Paper: PMC13722982
